Gene lists read by software from the paper's tables and supplementary files (Rummagene). Names were converted to human gene symbols, whatever the organism studied; row order is not kept.

Genes (22): AHSP, ALAS2, CA1, EPB42, FCGR1A, GBP1, GBP5, HBD, HBG1, HBG2, HBM, HLA-DRB1, HLA-DRB5, IFIT1B, IL18RAP, MMP9, OSBP2, SELENBP1, SLC4A1, SNCA, TENT5C, ZDHHC19
Column: v1.xml-Table_3-Upregulated_genes

Genes (18): ADGRG1, CCL3, CCL3L1, CCL3L3, CCL4L1, CCL4L2, CD160, CD83, FCRLA, FGFBP2, GSTM1, GSTM2, HLA-DQB1, IL1B, MYOM2, OLIG1, SGK1, TNF
Column: v1.xml-Table_4-Downregulated_genes

Paper: PMC9341289
